Paper: PMC4482623 (part 27 of 41)
Source: Rummagene, which extracts columns of genes from supplementary tables. Genes are given as human symbols even where the study used another organism, and not in the table's order.

Column: pone.0130743.s007.xls-Top_10-Unnamed_13
Genes (1607): A1BG A2M ABCA1 ABCD1 ABHD5 ABL1 ACD ACIN1 ACTA1 ACTB ACTG1 ACTN1 ACTN2 ACTN4 ACTR2 ACTR3B ACTR8 ACVR1 ACVR1B ACVR2A ADA ADGRB1 ADK ADRB2 ADRM1 AFDN AGAP2 AGO2 AGO4 AGR3 AHCYL1 AICDA AIMP2 AKAP3 AKAP4 AKT1 AKT2 ALB ALCAM ALDOA ALDOB ALOX5 ALYREF AMFR AMIGO2 AMOT ANAPC11 ANK1 ANK3 ANKMY2 ANKRD28 ANXA2 ANXA5 ANXA6 ANXA7 AP1M1 AP2M1 AP3B1 APBB1 APC APEX1 APOA1 APOB APOBEC1 APOBEC3G APOE APP APPBP2 APTX AR ARAF ARF1 ARHGDIA ARIH2 ARNT ARR3 ARRB1 ARRB2 ASCC2 ASF1A ASGR2 ASL ATF2 ATF4 ATG16L1 ATG2A ATL1 ATM ATN1 ATP13A2 ATP1B1 ATP2A2 ATP4A ATP5F1B ATP5F1C ATP6AP2 ATP8B1 ATR ATRX ATXN1 ATXN1L ATXN2 ATXN3 ATXN7 AURKA AURKB BAG3 BAG6 BANF1 BARD1 BAX BAZ1B BBS1 BBS4 BCAN BCAP31 BCAR1 BCCIP BCL10 BCL2 BCL2L1 BCL2L11 BCL6 BCR BECN1 BEGAIN BEX1 BGN BICDL2 BLM BLNK BMI1 BMP2 BMP4 BMP7 BMPR1A BMPR1B BMPR2 BPGM BRCA1 BRCA2 BSCL2 BTK BTRC C1QBP C3 C8A CACNA1A CALB1 CALCOCO2 CALM1 CALR CALU CAMK1 CAMK2A CAMK2D CAMK2G CAND1 CANX CAPN1 CASK CASP1 CASP10 CASP3 CASP8 CAST CAV1 CAV3 CBFA2T3 CBL CBS CBX1 CBX3 CBX4 CBX5 CBX6 CBX7 CBX8 CCDC85B CCK CCL19 CCL2 CCL20 CCL3 CCL5 CCL7 CCNA1 CCNA2 CCNB1 CCND1 CCNDBP1 CCNK CCNT1 CCR1 CCR10 CCR5 CCS CCT3 CCT5 CCT8 CD14 CD2 CD200 CD28 CD2AP CD2BP2 CD36 CD40LG CD59 CD81 CD82 CDC20 CDC25A CDC27 CDC37 CDC42 CDC50A CDC5L CDC6 CDC7 CDCA5 CDH1 CDH2 CDK1 CDK11A CDK2 CDK4 CDK5 CDK5RAP3 CDK6 CDK7 CDK9 CDKN1A CDKN2A CDV3 CEACAM1 CEACAM6 CEBPA CEBPB CENPA CENPB CEP350 CEP55 CEP76 CERS2 CFH CFTR CGA CHAF1A CHD3 CHDH CHEK1 CHEK2 CHERP CHGB CHRNA1 CHUK CIAPIN1 CIRBP CKAP4 CLCF1 CLGN CLIC1 CLK3 CLN5 CLN8 CLTC CLU CNBP CNGB1 CNOT4 CNST CNTN1 COIL COL1A1 COL8A1 COLQ COMMD1 COP1 COPB1 COPG1 COPS2 COPS5 COPS6 COQ8A CORT COX17 CPAMD8 CPB2 CPEB4 CPNE1 CPNE4 CPT2 CPTP CR2 CRCP CREB1 CREB3L4 CREBBP CREM CRHR2 CRK CRKL CRMP1 CRYAB CSE1L CSK CSN1S1 CSNK1A1 CSNK1E CSNK2A1 CSNK2A2 CSNK2B CTBP1 CTBP2 CTDSPL CTNNA1 CTNNB1 CTSB CTSS CTTN CUL1 CUL2 CUL3 CUL4A CUL4B CUL5 CXADR CXCR3 CYB5A CYFIP2 CYP17A1 CYP2E1 CYP4F2 DAG1 DAXX DAZ1 DAZAP2 DBNL DCC DCPS DCUN1D1 DDB1 DDIT3 DDX1 DDX17 DDX3X DDX42 DDX46 DDX5 DDX54 DGKA DHX15 DHX9 DIABLO DICER1 DISC1 DLG1 DLG3 DLG4 DLL1 DMBT1 DMD DNAJA1 DNAJA3 DNAJB1 DNAJB11 DNAJB9 DNM1L DNM2 DNMT1 DNMT3A DPM1 DPY30 DRD1 DRD4 DSP DSTN DTNBP1 DTX1 DUSP2 DVL2 DVL3 DYNC1H1 DYNLL1 DYNLL2 DYRK1A DYRK1B E2F1 E2F4 ECPAS ECSIT ECT2 EDAR EDEM1 EDF1 EDNRB EED EEF1A1 EEF1D EEF1G EEF2 EEF2K EFNB3 EFTUD2 EGFR EHMT2 EIF2AK2 EIF2AK4 EIF2B1 EIF3E EIF3F EIF3H EIF3I EIF4A3 EIF4EBP1 EIF6 ELAVL1 ELF3 ELOB ELOC ELSPBP1 EMC2 EMD EMG1 EML1 ENO1 ENO2 EP300 EPAS1 EPHA3 EPM2AIP1 EPS15 EPS8 ERBB2 ERBB3 ERBB4 ERBIN ERCC3 ERH ERVW-1 ESR1 ESRRA ETV5 EWSR1 EXOC5 EXOC8 EXOSC10 EXOSC5 EXOSC6 EXT2 EZH2 EZR FADD FAF1 FAF2 FAM3A FANCA FANCG FANCM FAS FASLG FBF1 FBLN1 FBP1 FBXL12 FBXL19 FBXO25 FBXO6 FBXW7 FEM1B FEZ1 FGF2 FGFR1 FGFR2 FGFR3 FGFR4 FGR FHL1 FHL2 FIS1 FKBP4 FLNA FLNB FLNC FLOT1 FLT1 FLT4 FMNL1 FN1 FOS FOXA2 FOXJ1 FRA10AC1 FSHR FTL FUBP3 FUS FXR2 FYN FZR1 GABARAP GABARAPL1 GABARAPL2 GABBR1 GABRA3 GABRB1 GADD45A GAGE5 GAPDH GCAT GCH1 GCK GEM GEMIN4 GFAP GFI1B GGA1 GHRL GIT1 GJA5 GK GLI1 GLI3 GLP1R GLRX GMCL1 GMCL2 GNA12 GNAI1 GNAI2 GNAI3 GNAO1 GNAQ GNB1 GNB2 GNB3 GNB4 GNB5 GNG4 GOLGB1 GOPC GORAB GP1BA GPHN GPR3 GPRASP1 GRB2 GRHL3 GRHPR GRIA1 GRID2 GRIN2A GRIP1 GRK2 GRK5 GRN GSK3A GSK3B GSTA1 GSTO1 GTF2B GTF2E1 GTF2I GTF3C1 GUCY2F GUSB GZMA H1-0 H1-1 H1-2 H1-5 H2AC20 H2AX H2BC21 H3-3A H3-4 H3C1 H3C14 H3C15 H4C1 H4C16 H4C9 HACD3 HAX1 HCFC1 HCK HDAC1 HDAC11 HDAC2 HDAC3 HDAC4 HDAC5 HDAC6 HDAC7 HDAC8 HDAC9 HDGF HECW2 HEMK2 HERPUD1 HGS HIF1A HIPK2 HIVEP1 HJURP HLA-A HLA-B HLA-C HLA-E HMBOX1 HMGA1 HMGB1 HMOX1 HNRNPA1 HNRNPA2B1 HNRNPC HNRNPD HNRNPF HNRNPH1 HNRNPK HNRNPM HNRNPR HNRNPU HNRNPUL1 HOXA1 HOXA11 HOXB9 HOXC9 HOXD4 HRAS HSF1 HSF4 HSP90AA1 HSP90AB1 HSP90B1 HSPA1A HSPA1L HSPA4 HSPA5 HSPA8 HSPA9 HSPB1 HSPB3 HSPBP1 HSPD1 HTR1A HTT HUS1 HUWE1 ICAM1 ICOS IFIT3 IFNAR2 IFT172 IFT54 IGBP1 IGF1R IGF2 IGFBP3 IGFBP7 IKBIP IKBKB IKBKG IL10RB IL12B IL18 IL1A IL1RAP IL22 IL23A IL4 IL4R ILF2 ILF3 ILK IMMT IMPA1 IMPACT ING5 INHBA INSR INTS3 IPO11 IQCB1 IRAK1 IRAK2 IRF7 IRF9 ISG15 ITCH ITGA4 ITGA7 ITGA8 ITGAL ITGB1 ITGB2 ITGB7 ITPR1 ITPR3 ITSN1 ITSN2 JAK1 JAK2 JMJD6 JUN JUND JUP KARS1 KAT2A KAT2B KAT5 KAT7 KAT8 KCNB1 KCNC1 KCND2 KCND3 KCNH1 KCNJ11 KCNN4 KCNQ1 KCTD13 KCTD17 KDM1A KDM5B KDR KDSR KEAP1 KHDRBS1 KIAA1549 KIFBP KISS1 KLF2 KLHL12 KLRD1 KMT2A KNG1 KPNA2 KPNB1 KRAS KRT1 KRT15 KRT20 KRTAP4-12 LAMTOR3 LARS2 LATS1 LATS2 LBP LCK LCN1 LDB1 LDHA LEF1 LEPROTL1 LGALS3BP LGR4 LIFR LIG4 LMNA LMO2 LNX1 LNX2 LRIF1 LRP1 LRP2 LRP4 LRP5 LRP6 LRRC4C LRRFIP1 LRRK2 LRSAM1 LSM1 LSM7 LTA LUC7L2 LYAR LYN LYRM7 LZTR1 MACF1 MAD2L1 MAGEA11 MAGED1 MAGI1 MAGI3 MAGOH MAP1LC3A MAP1LC3B MAP2K1 MAP3K10 MAP3K11 MAP3K20 MAP3K7 MAP4K2 MAP4K4 MAPK1 MAPK13 MAPK14 MAPK3 MAPK6 MAPK7 MAPK8 MAPK8IP2 MAPK9 MASP1 MAST1 MAX MBD1 MBD2 MBD3 MBP MC4R MCM2 MCM6 MCM7 MCRS1 MDC1 MDFI MDM2 MECP2 MED1 MED14 MED15 MED25 MED28 MED31 MEIS1 MELK MEN1 MEP1A MEP1B MEPCE MGMT MGRN1 MKLN1 MLC1 MLH1 MME MMP14 MMP2 MMP9 MMS19 MNAT1 MORF4L1 MPG MPZL2 MRPL12 MRPL58 MRTO4 MSN MTA1 MTA2 MTAP MTMR9 MTOR MUC5B MUSK MVP MYB MYC MYCBP MYD88 MYH9 MYOC MYOD1 MYPN NAA38 NAF1 NBR1 NCAPH NCOA1 NCOA3 NCOA6 NCOR1 NCOR2 NDC80 NDEL1 NDN NDUFS3 NEDD4 NEDD4L NEDD8 NEK2 NEK6 NEO1 NEU1 NEURL1B NEUROD4 NFIC NFKB1 NFKB2 NFKBIA NFKBIB NFKBIL1 NFYC NGFR NHERF1 NHERF2 NHERF4 NHLH1 NHLRC1 NIF3L1 NINL NKX3-1 NLK NMB NMI NMU NONO NOS1 NOS2 NOTCH1 NOXA1 NPLOC4 NPM1 NPTX1 NPTX2 NPY NR0B2 NR1I3 NR3C1 NR4A1 NR4A2 NR5A1 NRDC NRF1 NRIP1 NRL NRP1 NRXN1 NSD2 NSF NTRK2 NUB1 NUCLEOLIN NUDCD2 NUDT21 NUDT3 NUMBL NUP214 NUP98 NXF1 OCRL OGT OIP5 OPRL1 OS9 OSGEP OTUD4 P4HB PABPC1 PAK1 PAK6 PAM16 PAN2 PARD6G PARK7 PARP1 PAX6 PAXIP1 PBRM1 PBX1 PCBD1 PCBP1 PCGF2 PCNA PDCD1 PDCD6IP PDE9A PDGFRA PDIA2 PDIA3 PDIA6 PDLIM7 PDZK1 PEX19 PEX5 PFDN1 PFDN6 PFKM PHAX PHB1 PHB2 PHKG2 PIAS1 PIAS2 PIAS3 PIAS4 PICK1 PIGN PIK3R1 PIK3R2 PIN1 PKD1 PKM PKN1 PLAT PLCG1 PLEKHA1 PLEKHA5 PLEKHF2 PLK1 PLOD3 PLSCR1 PML PMS2 PNMA1 POLA2 POLB POLD1 POLR1E POLR2A POLR2C POLR2E POLR2G POLR2J POLR2M POMC POMP POR POT1 POU2F1 POU5F1 PPARG PPHLN1 PPIA PPIB PPM1F PPP1CA PPP1CC PPP1R16A PPP1R2 PPP2CA PPP2CB PPP2R1A PPP2R2B PPP3CA PPP3CC PPP4C PPP5C PPP6R1 PPP6R3 PRDX1 PRDX2 PRDX4 PRKAA1 PRKAA2 PRKAB2 PRKACA PRKACB PRKAR1A PRKAR2A PRKCA PRKCB PRKCD PRKCE PRKCG PRKCI PRKCZ PRKDC PRKN PRMT1 PRMT5 PRMT6 PRNP PRPF40A PRPF8 PRRC2A PRSS23 PSEN1 PSEN2 PSMA1 PSMA2 PSMA3 PSMA4 PSMA5 PSMA7 PSMB2 PSMB3 PSMB4 PSMC1 PSMC2 PSMC3 PSMC4 PSMC5 PSMD11 PSMD2 PSMD4 PSMD5 PSME3 PTBP1 PTCD3 PTEN PTGIR PTK2 PTK2B PTN PTPA PTPN11 PTPN12 PTPN6 PUM2 PVR PXN QKI RAB11A RAB1A RAB1B RAB27A RAB5A RAB5C RAB6A RAB8A RABAC1 RAC1 RACK1 RAD21 RAD23A RAD23B RAD51 RAD54B RAE1 RAF1 RALA RALGDS RAN RANBP10 RANBP2 RANBP9 RANGAP1 RAP1A RAP2A RARA RARG RASA1 RB1 RBBP4 RBBP5 RBBP6 RBBP7 RBCK1 RBFOX2 RBL1 RBL2 RBM14 RBM18 RBM22 RBM8A RBMXL2 RBPJ RBX1 RC3H1 RCHY1 RELA RERE RET RGS2 RGS9 RHOA RHOXF2 RICTOR RIOK2 RIPK1 RIPK2 RLN3 RMDN3 RNF111 RNF115 RNF181 RNF2 RNF5 RNF7 RNPS1 RPA1 RPA2 RPAP3 RPH3AL RPL14 RPL23 RPL23A RPL30 RPL31 RPL37 RPL5 RPL8 RPN1 RPS16 RPS2 RPS20 RPS24 RPS3 RPS3A RPS6 RPS6KA1 RPS6KA5 RPS6KA6 RPS6KB1 RPSA RRP1B RTKN RTN4 RUNX1T1 RUVBL1 RUVBL2 RXFP3 RXRA RYK S100A1 S100A13 S100A8 S100A9 S100B S100P SAT1 SBF1 SDC2 SDCBP SDCBP2 SDR16C5 SEC13 SEC23B SELL SERBP1 SERPINA1 SERPINA4 SERPINB3 SET SETDB1 SF3A1 SF3A2 SF3B1 SF3B2 SF3B3 SFN SFPQ SGK1 SGTA SGTB SH2B1 SH2D1A SH3BP4 SH3GL1 SH3GL2 SH3GL3 SH3KBP1 SHBG SHC1 SIAH1 SIAH2 SIN3A SIRT1 SIRT2 SIRT3 SIRT5 SIRT7 SIVA1 SKA1 SKIC2 SKIL SKP1 SKP2 SLC22A2 SLC25A3 SLC27A1 SLC31A2 SLC37A3 SLC7A8 SMAD1 SMAD2 SMAD3 SMAD4 SMAD5 SMAD7 SMAD9 SMARCA2 SMARCA4 SMARCA5 SMARCAD1 SMARCB1 SMARCC1 SMARCC2 SMARCD1 SMC1A SMC3 SMN1 SMNDC1 SMURF1 SMURF2 SMYD1 SMYD3 SNAP23 SNAP25 SNCA SNCAIP SND1 SNF8 SNRNP200 SNRNP70 SNRPD2 SNRPD3 SNTA1 SNU13 SNUPN SNW1 SNX2 SNX22 SOCS1 SOCS3 SOD1 SORT1 SOS1 SOX2 SOX9 SP1 SPP1 SPRY2 SPSB2 SPTAN1 SPTBN1 SQSTM1 SRA1 SRC SRD5A3 SREBF1 SREBF2 SRPK1 SRPK2 SRRM1 SRRM2 SRSF1 SRSF3 SRSF5 SRSF9 SS18 SSB SSBP1 SSTR5 ST13 STAM STAMBP STAT1 STAT3 STAT5A STAT6 STAU1 STC2 STIP1 STK16 STK24 STK25 STK26 STK3 STK39 STK4 STN1 STUB1 STX1A SUFU SUGT1 SULT1E1 SULT2B1 SUMO1 SUMO2 SUMO3 SUMO4 SUN2 SUPT5H SUV39H1 SUV39H2 SUZ12 SVIL SYK SYN2 SYNCRIP SYT1 SYVN1 TAB1 TAB2 TAC1 TAC3 TADA2A TAF10 TAF9 TAP2 TARDBP TAT TBK1 TBP TCEA2 TCERG1 TCF12 TCF3 TCF4 TCP1 TDP2 TEK TENT5A TEP1 TERF1 TERF2 TERF2IP TESK1 TEX11 TFAP2C TFAP4 TFF1 TFRC TGFB1 TGFBR1 TGFBR2 TGM2 THBS1 THG1L THRA TIMELESS TINF2 TJP1 TK1 TLE1 TLE2 TLR4 TNF TNFRSF14 TNFRSF1A TNFRSF25 TNFRSF8 TNK2 TNKS2 TNNT1 TNNT3 TNRC6A TNRC6B TOLLIP TOM1L1 TOMM20 TOP1 TP53 TP53BP1 TP63 TP73 TPM1 TRADD TRAF1 TRAF2 TRAF3 TRAF4 TRAF5 TRAF6 TRAM1 TRAP1 TRAPPC2L TRAPPC6A TRDN TRIM21 TRIM23 TRIM27 TRIM28 TRIM29 TRIM32 TRIM37 TRIM63 TRIM69 TRIP12 TRIP13 TRIP6 TSC22D1 TSG101 TSSK3 TTN TUBA1A TUBA1B TUBB TUBB3 TUBB4B TUBG1 TUBGCP2 TUBGCP3 TUBGCP4 TUFM TWF2 TXN TXNRD1 TYROBP U2AF1 U2AF2 UBA1 UBB UBC UBD UBE2D1 UBE2D2 UBE2D3 UBE2D4 UBE2E1 UBE2E3 UBE2G2 UBE2H UBE2I UBE2K UBE2L3 UBE2M UBE2N UBE2U UBE2V2 UBE2W UBE3A UBE3C UBL4A UBL5 UBQLN1 UBQLN4 UBR5 UCHL1 UCHL5 UCN UGDH UGGT1 UGP2 UGT1A1 UIMC1 ULBP1 UNC119 UNC13B UPF1 UPF2 UPK2 USF1 USO1 USP11 USP15 USP18 USP2 USP20 USP21 USP22 USP39 USP48 USP5 USP6NL USP7 USP8 USP9X UTP14A VAV1 VAV2 VCAM1 VCAN VCL VCP VCPIP1 VDAC2 VDR VEGFA VHL VIM VKORC1 VPS35 VPS4B VTN WASL WDFY1 WDR5 WDR82 WNT4 WRN WWP1 XBP1 XIAP XPO1 XRCC5 XRCC6 XRN1 YAE1 YAP1 YBX1 YTHDC1 YWHAB YWHAE YWHAG YWHAH YWHAQ YWHAZ YY1 YY1AP1 ZAP70 ZBED1 ZBTB16 ZBTB17 ZBTB32 ZBTB43 ZBTB48 ZFP36 ZFP64 ZHX1 ZNF24 ZNF273 ZNF420 ZNF423 ZNF512B ZNHIT3 ZNRD2 ZNRF3 ZP3 ZSCAN1

Column: pone.0130743.s007.xls-Top_10-Unnamed_14
Genes (1596): AATF ABCF1 ABHD10 ABL1 ABLIM1 ACACA ACD ACIN1 ACLY ACSL3 ACSL4 ACTA1 ACTB ACTG1 ACTL6A ACTN1 ACTN4 ACTR1A ACTR1B ACTR2 ADH5 ADI1 ADRB2 ADRM1 AEBP2 AFG3L2 AGO1 AGO2 AGO4 AGPAT5 AHCYL1 AHSA1 AICDA AIFM1 AIMP1 AIMP2 AIP AKAP8L AKIRIN2 AKT1 AKT2 ALB ALDOA ALKBH5 ALYREF AMOT ANAPC16 ANAPC2 ANAPC7 ANGEL2 ANKRD13D ANP32B ANXA2 ANXA5 ANXA7 AP2A2 AP2B1 AP2M1 AP4S1 APBB1 APBB2 APC APEX1 APEX2 APP APRT AR ARAF ARF4 ARF6 ARFGAP3 ARGLU1 ARHGDIA ARHGEF2 ARHGEF5 ARID3A ARL2BP ARL8B ARMC1 ARPC1A ARPC1B ARPC2 ARPC5 ARPP19 ARRB1 ARRB2 ASB6 ASCC1 ASPH ASS1 ASXL2 ATAD3A ATAD3B ATF2 ATF4 ATF6 ATG16L1 ATG5 ATG7 ATM ATP2A2 ATP5F1A ATP5F1B ATP5F1C ATP6V1A ATP6V1G1 ATR ATXN1 ATXN2L ATXN3 AURKA AURKB BAG1 BAG2 BAG3 BAG4 BAG6 BAIAP2 BARD1 BASP1 BCAP31 BCAR1 BCAT2 BCCIP BCL10 BCL11A BCL2 BCL2L11 BCLAF1 BLMH BLOC1S2 BMI1 BMPR1B BMX BOP1 BRCA1 BRD2 BRD3 BRF1 BRMS1 BRWD1 BSG BTF3 BTK BTRC BUB3 BYSL C1QBP CACYBP CAD CALM1 CALR CAMK1 CAMKK2 CAMKV CAND1 CANX CAPRIN1 CAPZA1 CAPZA2 CARM1 CARS1 CASK CASP2 CASP3 CAV1 CBFB CBL CBR1 CBX1 CBX3 CBX4 CBX5 CCDC14 CCNB1 CCND1 CCND3 CCNE1 CCNI CCT2 CCT3 CCT4 CCT5 CCT6A CCT7 CCT8 CD47 CDC20 CDC25A CDC34 CDC37 CDC42 CDC42EP4 CDC5L CDC7 CDH1 CDK1 CDK16 CDK17 CDK18 CDK2 CDK3 CDK4 CDK5 CDK5R1 CDK6 CDK7 CDK9 CDKAL1 CDKN1A CDKN1B CDKN2A CDKN2D CDT1 CDV3 CDYL CEBPA CEBPB CELF1 CELF2 CENPB CENPI CEP250 CEP57 CFDP1 CFL1 CFTR CHAC2 CHAF1B CHD3 CHD4 CHEK1 CHEK2 CHMP3 CHRAC1 CHTF18 CHTOP CHUK CIAO1 CIAO3 CIRBP CISD2 CKS1B CKS2 CLASP1 CLASP2 CLK3 CLN5 CLP1 CLTC CLU CMAS CNNM3 CNOT4 CNOT7 COIL COP1 COPB1 COPG1 COPS5 COPS6 COPS7B CPNE1 CPSF1 CREB1 CREBBP CREM CRIPT CRK CRKL CRMP1 CRYAB CSDE1 CSE1L CSK CSNK1A1 CSNK1D CSNK1E CSNK1G2 CSNK2A1 CSNK2A2 CSNK2B CSRP1 CSTF2 CTBP1 CTBP2 CTNNA1 CTNNB1 CTNNBIP1 CTNND1 CTPS1 CTSB CTTN CUL1 CUL2 CUL3 CUL4A CUL4B CUL5 CYB5B DAB2 DAXX DAZAP1 DAZAP2 DCAF1 DCAF12 DCAF7 DCAF8 DCTPP1 DCUN1D1 DDB1 DDIT3 DDRGK1 DDX1 DDX10 DDX17 DDX18 DDX19B DDX20 DDX21 DDX39A DDX39B DDX3X DDX42 DDX47 DDX5 DECR2 DEK DENND5A DFFB DHRS7B DHX15 DHX30 DHX9 DIDO1 DIMT1 DKC1 DLG4 DMD DNAH14 DNAJA1 DNAJA2 DNAJA3 DNAJB1 DNAJB11 DNAJB6 DNAJB9 DNAJC8 DNM1L DNM2 DNMT1 DPF2 DPP3 DPYSL2 DSN1 DSTN DUS3L DUSP11 DUSP3 DVL2 DYNC1H1 DYNC1LI1 DYNC1LI2 DYNLL1 DYNLRB2 DYNLT1 DYRK1A DYRK1B DYRK2 E2F1 E2F6 EBP EED EEF1A1 EEF1B2 EEF1D EEF1G EEF2 EEF2K EFHD2 EFTUD2 EGFR EHMT1 EIF1 EIF1AX EIF2AK2 EIF2S1 EIF2S2 EIF3E EIF3F EIF3G EIF3K EIF3L EIF3M EIF4A1 EIF4A3 EIF4B EIF4E EIF4E2 EIF4G1 EIF5 EIF5A EIF5B EIF6 ELAVL1 ELF2 ELK1 ELOB ELP1 EMD ENO1 ENTR1 EP300 EPAS1 EPB41L1 EPHA2 EPHB4 EPRS1 EPS15 EPS8 ERBB2 ERC1 ERCC6 ERG ERH ESR1 ESRRA ESRRG ETFB ETS1 ETV4 ETV5 EWSR1 EXOC8 EXOSC1 EXOSC10 EXOSC6 EZH2 EZR FADD FAF2 FAM114A2 FANCA FANCI FASN FAU FBL FBXO21 FBXO25 FBXO6 FBXW5 FEN1 FGFR1OP2 FGFR2 FHL2 FIP1L1 FKBP1A FKBP5 FKBPL FLNA FLOT2 FMNL1 FMR1 FN1 FOS FOXO3 FRMD8 FUBP1 FUBP3 FUS FXR2 FYN FZR1 G3BP1 G3BP2 GABARAPL2 GABPA GADD45GIP1 GAK GALK1 GAPDH GAPVD1 GATAD2A GATD1 GCLC GEMIN4 GFAP GFPT1 GGA1 GGA2 GIGYF2 GIT1 GLE1 GLOD4 GLRX3 GNA12 GNAO1 GNAZ GNB1 GNPTAB GOLGA2 GOLGA4 GORASP2 GPANK1 GPKOW GRB2 GRK2 GRK5 GSK3B GSN GSR GTF2A1 GTF2E1 GTF2E2 GTF2F1 GTF2I GTF3C1 H1-0 H1-2 H2AC18 H2AC21 H2AX H2AZ2 H2BC21 H2BC3 H3-4 H3C1 H4C1 H4C16 H4C9 HACD3 HACL2 HAUS6 HAUS8 HBP1 HBS1L HCFC1 HCK HDAC1 HDAC2 HDAC3 HDAC6 HDAC7 HDGF HDLBP HEATR3 HECW2 HELLS HERPUD1 HEXIM1 HEYL HGS HIF1A HK1 HMGA1 HMGB2 HMGN1 HNRNPA0 HNRNPA1 HNRNPA2B1 HNRNPA3 HNRNPC HNRNPD HNRNPDL HNRNPF HNRNPH1 HNRNPH2 HNRNPH3 HNRNPK HNRNPL HNRNPM HNRNPR HNRNPU HNRNPUL1 HNRNPUL2 HOXC6 HP1BP3 HRAS HSD17B10 HSD17B4 HSF1 HSP90AA1 HSP90AB1 HSP90B1 HSPA1A HSPA1B HSPA1L HSPA2 HSPA4 HSPA5 HSPA8 HSPA9 HSPB1 HSPD1 HSPE1 HTT HUWE1 IARS1 IARS2 IFI16 IFIT5 IFT38 IGBP1 IGF1R IGF2BP1 IK IKBIP IKBKB IKBKG ILF2 ILF3 ILK IMMT ING1 ING2 ING3 INO80C INTS3 IPO11 IPO4 IPO9 IQCB1 IQGAP1 IRF2 IRF2BP2 IRF2BPL IRF3 IRS1 IRS4 ISG15 ISOC1 ITCH ITGA4 ITGB3BP JAK1 JAK2 JUN KANSL1 KARS1 KAT2A KAT2B KAT5 KAT7 KATNA1 KCTD9 KDM1A KDM5B KDM5C KEAP1 KHDRBS1 KHSRP KIF1B KIF2C KIF3A KIF4A KIF5B KIFC1 KLC1 KLC2 KLF4 KLF8 KLHL22 KLHL26 KPNA1 KPNA2 KPNA4 KPNB1 KRAS KRR1 KRT10 KRT18 LAMC1 LAP3 LAPTM4A LARP1 LARP1B LARP4 LATS1 LATS2 LDHA LIG3 LIMA1 LIMK1 LLGL1 LMAN1 LMNA LMNB1 LONP1 LPCAT1 LRIF1 LRRC1 LRRC42 LRRC59 LRRK2 LSM2 LUC7L LUC7L2 LYAR LYN LYPLA1 MACF1 MACROH2A1 MAD2L1 MAFG MAGED1 MAGED2 MAP1LC3A MAP1LC3B MAP2 MAP2K3 MAP2K4 MAP2K7 MAP3K11 MAP3K14 MAP3K7 MAPK1 MAPK10 MAPK13 MAPK14 MAPK3 MAPK6 MAPK7 MAPK8 MAPK8IP2 MAPKAPK3 MAPRE1 MAPT MARCKSL1 MAST1 MAT2B MBD1 MBD3 MBD4 MCM10 MCM2 MCM3 MCM4 MCM5 MCM6 MCM7 MCRS1 MDC1 MDM2 MDM4 MEAF6 MECP2 MED1 MED20 MED24 MED28 MED4 MED9 MEF2A MEF2D MEPCE MGST3 MIER1 MKNK2 MLX MMGT1 MMS19 MOB1A MORF4L1 MORF4L2 MPG MRPL10 MRPL11 MRPL12 MRPL19 MRPL24 MRPL28 MRPL49 MRPL58 MSH2 MSN MTA1 MTA2 MTCH2 MTHFD1 MXI1 MYBBP1A MYC MYCBP2 MYH10 MYH9 NAA25 NAE1 NAP1L1 NAP1L4 NAPA NAPB NAPG NARF NAV1 NBPF3 NCOA3 NCOR1 NCOR2 NCSTN NDEL1 NDFIP2 NDUFA5 NDUFS2 NEDD4 NEDD4L NEDD8 NEDD9 NELFB NELFCD NF1 NFKB1 NFKBIA NFYA NGLY1 NOB1 NOC2L NOL7 NOLC1 NONO NOP2 NOP56 NOS2 NOS3 NOTCH1 NOTCH4 NPLOC4 NPM1 NR1D1 NR1H3 NR2C1 NR3C1 NR4A1 NRF1 NRIP1 NSD2 NSUN2 NUAK1 NUAK2 NUCLEOLIN NUDCD2 NUDT16L1 NUDT21 NUMB NUP107 NUP50 NUP62 NUP62CL NUP93 NUSAP1 NXF1 NXT2 OCIAD1 ODF2 OGA OPA1 ORC3 ORC4 ORC6 ORMDL1 ORMDL3 OSBPL11 OSTF1 OTUD6B OTULIN OXSR1 P3H1 P4HA1 P4HB PABPC1 PABPC4 PAICS PAIP2 PAK1 PAK2 PAK4 PAN2 PARD6B PARK7 PARP1 PARP3 PARVA PATL1 PBRM1 PCBD1 PCBP1 PCBP2 PCGF6 PCK1 PCMT1 PCNA PDCD4 PDCD5 PDCD6 PDCD6IP PDCD7 PDE4D PDHB PDIA3 PDIA4 PDPK1 PELP1 PFDN1 PFKL PFN1 PGAM5 PGK1 PGR PHACTR4 PHB1 PHB2 PHF8 PHGDH PHLDA1 PHYH PI4K2A PI4K2B PIAS1 PIAS3 PIAS4 PIK3R1 PIK3R2 PIKFYVE PIM1 PIN1 PINK1 PIP4K2C PJA1 PKM PLCG1 PLEC PLEKHF2 PLEKHJ1 PLK1 PLK2 PLOD3 PLRG1 PLSCR1 PML PMS1 PNKP PNMA8A PNPO POGK POGZ POLA1 POLA2 POLD1 POLD3 POLH POLI POLR1C POLR2A POLR2B POLR2E POLR2F POLR2H POP1 POP7 POT1 POU2F1 PPA1 PPAN PPARG PPARGC1A PPHLN1 PPIA PPID PPIL2 PPM1F PPP1CA PPP1CB PPP1CC PPP1R10 PPP1R12A PPP1R3C PPP1R8 PPP2CA PPP2R1A PPP2R2A PPP2R5C PPP2R5E PPP5C PPP6C PPP6R1 PPP6R3 PQBP1 PRC1 PRDX1 PRDX2 PRDX3 PRDX5 PRKAA1 PRKAB1 PRKACA PRKAR1A PRKAR2A PRKCA PRKCD PRKCG PRKCI PRKDC PRKN PRMT1 PRMT5 PRP4K PRPF19 PRPF3 PRPF4 PRPF40A PRPF8 PRR14 PRRC1 PRRC2C PRSS23 PSAP PSAT1 PSEN1 PSEN2 PSMA1 PSMA2 PSMA3 PSMA4 PSMA5 PSMA6 PSMA7 PSMB4 PSMB5 PSMC1 PSMC2 PSMC3 PSMC4 PSMC5 PSMD1 PSMD11 PSMD2 PSMD4 PSMD5 PSME1 PTBP1 PTBP3 PTCD3 PTEN PTGES3 PTGR3 PTK2 PTMA PTP4A1 PTPA PTPN11 PTPN12 PUS7L PUSL1 PWP1 PYM1 QKI RAB10 RAB14 RAB1A RAB1B RAB2B RAB35 RAB6A RAB8A RAC1 RACK1 RAD21 RAD23A RAD23B RAD50 RAD54B RAE1 RAF1 RAN RANBP1 RANBP2 RANBP3 RAP1B RARA RASA1 RASSF1 RASSF8 RAVER1 RB1 RB1CC1 RBBP4 RBBP7 RBBP8 RBCK1 RBL1 RBL2 RBM14 RBM17 RBM39 RBM4B RBM8A RBMX RBX1 RCBTB1 RCOR3 RELA RETSAT RFWD3 RGS3 RHOA RING1 RIOK1 RIOK2 RNF11 RNF115 RNF185 RNF2 RNF38 RNF4 RNF41 RNH1 RNPS1 RPA1 RPA2 RPAP3 RPL10 RPL10A RPL11 RPL12 RPL13 RPL13A RPL14 RPL15 RPL17 RPL18 RPL19 RPL21 RPL22 RPL23 RPL23A RPL24 RPL27A RPL3 RPL30 RPL31 RPL34 RPL35 RPL36 RPL37A RPL4 RPL5 RPL6 RPL7 RPL7A RPL8 RPLP0 RPLP1 RPLP2 RPN1 RPP14 RPP30 RPRD2 RPS10 RPS11 RPS12 RPS13 RPS14 RPS15 RPS15A RPS16 RPS17 RPS18 RPS19 RPS2 RPS20 RPS21 RPS23 RPS24 RPS25 RPS26 RPS27A RPS28 RPS29 RPS3 RPS3A RPS4X RPS5 RPS6 RPS6KA1 RPS6KA5 RPS6KA6 RPS6KB1 RPS7 RPS8 RPS9 RPSA RRP15 RRP1B RSF1 RSL1D1 RSL24D1 RSPH3 RSU1 RTF1 RTL8A RUNX1 RUNX2 RUVBL1 RUVBL2 RWDD2B RXRA S100A8 SAE1 SAFB SAFB2 SAMHD1 SAP18 SAR1A SART1 SCAMP1 SCAMP3 SCD SCO2 SDF4 SDHA SDHB SEC24C SEH1L SELENOI SENP1 SENP3 SERBP1 SERPINH1 SERTAD1 SET SETD3 SETDB1 SF3A1 SF3A2 SF3A3 SF3B1 SF3B2 SF3B3 SF3B4 SF3B6 SFPQ SGTA SH3BP5 SH3GL2 SH3GLB1 SH3KBP1 SHC1 SHMT2 SIAH1 SIAH2 SIN3A SIN3B SINHCAF SIRT1 SIRT5 SIVA1 SKAP2 SKP1 SKP2 SLC25A10 SLC25A3 SLC25A5 SLC25A6 SLC30A5 SLC38A2 SLC3A2 SLC4A1AP SLC68A1 SLC7A1 SLX4 SMAD1 SMAD2 SMAD3 SMAD4 SMAD5 SMAD7 SMAP1 SMARCA2 SMARCA4 SMARCA5 SMARCB1 SMARCC1 SMARCC2 SMC3 SMC4 SMN1 SMURF1 SMURF2 SMYD3 SNAP23 SNCA SND1 SNRNP200 SNRNP40 SNRNP70 SNRPD1 SNRPD2 SNRPD3 SNRPF SNW1 SNX1 SOCS1 SOCS3 SOD2 SOS1 SP1 SPART SPATA2 SPC24 SPRY2 SPTAN1 SPTBN1 SQSTM1 SRC SRP68 SRPK1 SRPK2 SRPRB SRR SRRM1 SRRM2 SRRT SRSF1 SRSF10 SRSF11 SRSF2 SRSF3 SRSF4 SRSF5 SRSF6 SRSF7 SRSF8 SRSF9 SSB SSR1 ST13 STAT1 STAT3 STAU1 STIP1 STK11 STK24 STK25 STK26 STK3 STK38 STK4 STOML2 STRN3 STRN4 STUB1 STX12 STX2 STX7 STXBP1 SUB1 SUMF2 SUMO1 SUMO2 SUMO3 SUPT16H SUPT5H SUV39H1 SUZ12 SYF2 SYK SYNCRIP SYVN1 TAB2 TAF1B TAF6 TAF9 TAGLN2 TANK TARDBP TARS1 TBC1D20 TBC1D7 TBCB TBCD TBK1 TBP TBPL1 TCEA2 TCEAL8 TCERG1 TCF3 TCP1 TDG TDP2 TECR TENT5C TERF1 TERF2 TERF2IP TFAP2A TFAP4 TFDP1 TFG TGFBR1 TGFBR2 TGM2 THRA THRAP3 TIA1 TIMM13 TK1 TM2D1 TMEM97 TMX1 TMX3 TNFRSF1A TNIP2 TNPO2 TOB1 TOLLIP TOMM20 TOMM34 TOP1 TOP2A TOPORS TOX2 TP53 TP53BP1 TP53BP2 TP53RK TP63 TP73 TPD52L2 TPI1 TPM1 TPM3 TPMT TPR TPRA1 TPT1 TRA2A TRAF2 TRAF6 TRAIP TRAM1 TRAP1 TRAPPC3 TRIB3 TRIM23 TRIM28 TRIM32 TRIM33 TRIM37 TRIM39 TRIM41 TRIM63 TRMT1L TRMT2A TRUB1 TSLIG3A TSPYL1 TTLL12 TUBA1A TUBA1B TUBA1C TUBA4A TUBB TUBB2A TUBB3 TUBB4B TUBG1 TUFM TWF2 TXLNA TXN TXNDC5 TXNL1 U2AF1 U2AF2 UBA1 UBA2 UBA52 UBAC1 UBAP2L UBASH3B UBB UBC UBD UBE2D1 UBE2D2 UBE2D3 UBE2E2 UBE2G1 UBE2I UBE2K UBE2L3 UBE2M UBE2N UBE2V1 UBE3A UBE3C UBE4B UBL3 UBL4A UBQLN1 UBQLN4 UBR4 UBXN6 UBXN7 UCHL5 UHRF1 UIMC1 UNG UPF1 UPF2 UQCRC1 URI1 USF1 USP11 USP2 USP21 USP28 USP39 USP5 USP7 USP9X UTP23 UTP4 VAMP2 VAPA VAPB VAV2 VCAM1 VCP VDAC2 VDAC3 VHL VIM VKORC1L1 VPS35 VPS4B VTA1 WAC WAPL WARS1 WDHD1 WDR1 WDR44 WDR45 WDR45B WDR5 WRN WWP1 XIAP XPO1 XPO5 XPO7 XRCC1 XRCC5 XRCC6 YAP1 YBX1 YBX3 YEATS4 YES1 YTHDF1 YTHDF2 YWHAB YWHAE YWHAG YWHAH YWHAQ YWHAZ YY1 YY1AP1 ZAP70 ZBTB14 ZBTB16 ZBTB2 ZC3H18 ZC3HAV1 ZCCHC7 ZCCHC8 ZEB2 ZFC3H1 ZFP36 ZFR ZFYVE16 ZHX1 ZMYM2 ZMYM3 ZNF281 ZNF483 ZNF554 ZNF638 ZNF706 ZNF740 ZNRD2 ZSCAN18 ZWINT ZYG11B

Column: pone.0130743.s007.xls-Top_10-Unnamed_15
Genes (1597): A2M AARS1 AARSD1 ABCF1 ABL1 ACD ACIN1 ACTA1 ACTA2 ACTB ACTBL2 ACTG1 ACTL6A ACTN1 ACTR1A ACTR2 ACTR3 ACTR5 ACTR8 ACVR1 ADAR ADRB2 ADRM1 AGO2 AGO4 AHCY AHCYL1 AHR AIMP1 AIMP2 AKT1 AKT2 ALAD ALB ALDH7A1 ALYREF AMFR AMOT ANAPC1 ANAPC10 ANAPC11 ANAPC13 ANAPC16 ANAPC2 ANAPC4 ANAPC5 ANAPC7 ANXA2 ANXA7 AP2A1 AP2B1 AP2M1 APBB1 APC APC2 APEX1 APOA1 APOE APP AR ARHGDIA ARID1A ARID1B ARID2 ARID4A ARPC1A ARPC1B ARPC2 ARPC3 ARPC4 ARPC5 ARPC5L ARRB1 ARRB2 ASF1B ASH2L ASNS ATF2 ATF3 ATF4 ATG7 ATIC ATM ATN1 ATP4A ATP5F1A ATP5F1B ATP5F1C ATP6V1B2 ATP6V1C1 ATP6V1F ATR ATXN1 ATXN3 AURKA AURKB AXIN1 BABAM2 BAG1 BAG2 BAG3 BAG4 BAG6 BARD1 BAX BAZ1B BCAR1 BCAS2 BCCIP BCL10 BCL11B BCL2 BCL2L1 BCL3 BCL6 BCL7B BCR BIRC2 BIRC3 BLM BMI1 BMPR1A BMPR1B BOP1 BRAF BRCA1 BRCA2 BRCC3 BRMS1L BTK BTRC BUB1 BUB1B BYSL C1QBP CAD CALM1 CALR CALU CAMK1 CAND1 CANX CAPN1 CAPN2 CAPNS1 CAPZA1 CARM1 CARS1 CASK CASP10 CASP3 CASP7 CASP8 CAV1 CAVIN3 CBL CBLB CBX1 CBX2 CBX3 CBX4 CBX5 CBX8 CCAR2 CCNA1 CCNA2 CCNB1 CCND1 CCNE1 CCNH CCNT1 CCT2 CCT3 CCT4 CCT5 CCT6A CCT7 CCT8 CD2AP CD4 CD81 CDC16 CDC20 CDC23 CDC26 CDC27 CDC37 CDC42 CDC5L CDC6 CDC73 CDH1 CDH2 CDK1 CDK19 CDK2 CDK3 CDK4 CDK5 CDK6 CDK7 CDK8 CDK9 CDKN1A CDKN1B CDKN2A CDT1 CDYL CEBPA CEBPB CEBPG CENPA CENPN CENPU CFL1 CFLAR CFTR CHAF1A CHD3 CHD4 CHEK1 CHEK2 CHERP CHTF18 CHUK CIRBP CKB CKS1B CLK3 CLN3 CLNS1A CLTC CNBP CNDP2 COIL COMMD1 COP1 COPA COPB1 COPG1 COPS2 COPS3 COPS4 COPS5 COPS6 COPS7A COPS7B COPS8 COPS9 CPSF1 CPSF2 CPSF6 CREB1 CREBBP CRK CRKL CRYAB CSE1L CSK CSNK1A1 CSNK1E CSNK2A1 CSNK2A2 CSNK2B CTBP1 CTBP2 CTCF CTDP1 CTNNA1 CTNNB1 CTPS1 CTTN CTTNBP2 CTTNBP2NL CUL1 CUL2 CUL3 CUL4A CUL4B CUL5 DARS1 DAXX DAZAP2 DCAF1 DCAF11 DCAF8 DCTN1 DCTN2 DCUN1D1 DDA1 DDB1 DDB2 DDIT3 DDX1 DDX17 DDX18 DDX20 DDX21 DDX39B DDX3X DDX5 DDX56 DEK DERL1 DHX15 DHX30 DHX9 DIMT1 DISC1 DKC1 DLG1 DLG4 DMAP1 DNAJA1 DNAJB1 DNAJC10 DNM1L DNM2 DNMT1 DNMT3A DNMT3B DPF2 DTL DYNC1H1 DYNC1I2 DYNC1LI2 DYNLL1 E2F1 E2F4 EBNA1BP2 ECPAS ECSIT ECT2 EED EEF1A1 EEF1AKMT3 EEF1B2 EEF1D EEF1E1 EEF1G EEF2 EEF2K EFTUD2 EGFR EHD1 EHMT2 EIF2AK2 EIF2B2 EIF2B3 EIF2S1 EIF3A EIF3B EIF3C EIF3CL EIF3D EIF3E EIF3F EIF3G EIF3H EIF3I EIF3K EIF3L EIF3M EIF4A1 EIF4A3 EIF4B EIF4G1 EIF5 EIF5A EIF6 ELAVL1 ELL ELOB ELOC EMD ENO1 EP300 EP400 EPAS1 EPRS1 EPS15 ERBB2 ERBB3 ERBB4 ERCC2 ERCC3 ERCC6 ERCC8 ERH ERLIN2 ERVW-1 ESR1 ESR2 ETS1 EWSR1 EXOSC1 EXOSC10 EXOSC3 EXOSC4 EXOSC6 EZH2 EZR FADD FAF1 FAF2 FANCA FANCB FANCC FANCD2 FANCF FANCG FANCL FANCM FARSB FAS FASLG FASN FAU FBL FBXO17 FBXO25 FBXO5 FBXO6 FBXW11 FBXW7 FBXW8 FERMT2 FGFR1OP2 FH FHL2 FKBP3 FKBP8 FKBP9 FLII FLNA FLNB FN1 FOS FOXO3 FTSJ3 FUBP1 FUS FXR2 FYN FZR1 G3BP1 G3BP2 G6PD GABARAP GABARAPL1 GABARAPL2 GANAB GAPDH GART GATAD2A GATAD2B GEMIN2 GEMIN4 GEMIN5 GGA1 GIGYF2 GINS3 GIT1 GNAI1 GNAI2 GNAI3 GNB1 GNL3 GNS GPN1 GPS1 GRB2 GRK2 GRK5 GSK3B GSS GTF2A1 GTF2B GTF2E1 GTF2F1 GTF2F2 GTF2H1 GTF2H4 GTF2I GTF3C1 GTF3C3 GTF3C4 H1-2 H2AC20 H2AC7 H2AX H2AZ1 H2BC21 H3-3A H3-4 H3C1 H3C14 H4C1 H4C16 HCFC1 HCK HDAC1 HDAC11 HDAC2 HDAC3 HDAC4 HDAC5 HDAC6 HDAC7 HDAC8 HDGF HECW2 HEXIM1 HGS HIF1A HIPK2 HMGA1 HMGB1 HNF4A HNRNPA0 HNRNPA1 HNRNPA2B1 HNRNPA3 HNRNPAB HNRNPC HNRNPD HNRNPDL HNRNPF HNRNPH1 HNRNPH2 HNRNPH3 HNRNPK HNRNPL HNRNPM HNRNPR HNRNPU HNRNPUL1 HP1BP3 HSF1 HSP90AA1 HSP90AB1 HSP90B1 HSPA1A HSPA1B HSPA1L HSPA2 HSPA4 HSPA5 HSPA6 HSPA8 HSPA9 HSPB1 HSPBP1 HSPD1 HSPE1 HSPH1 HTT HUWE1 IARS1 ICAM1 IDH1 IFIT3 IGBP1 IGF1R IGF2BP1 IGF2BP3 IGSF8 IK IKBKB IKBKE IKBKG IKZF1 IL6ST IL7R ILF2 ILF3 ILK IMMT ING1 ING2 INO80 INO80B INO80C INO80D INO80E INPP5D INPPL1 INSIG2 INSR INTS1 INTS10 INTS3 INTS5 INTS6 INTS8 IQCB1 IQGAP1 IRAK1 IRF3 IRS1 IRS2 ISG15 ISOC1 ITCH ITGA4 ITGB1 ITSN1 ITSN2 JAK1 JAK2 JUN JUNB JUP KARS1 KAT2A KAT2B KAT5 KAT6A KCMF1 KDM1A KDM5B KEAP1 KHDRBS1 KHDRBS2 KHSRP KIF5B KIFBP KIT KLC1 KLF4 KLHL13 KMT2A KPNA1 KPNA2 KPNB1 KRT1 KRT10 KRT14 KRT18 KRT2 KRT5 KRT75 KRT9 LAMTOR3 LARP1 LARP7 LARS1 LAT LATS1 LATS2 LCK LCP2 LDHA LDHB LGALS3BP LIN54 LIN9 LMNA LMNB1 LNX1 LPP LRIF1 LRR1 LRRC14 LRRK2 LRSAM1 LSM2 LSM4 LSM6 LUC7L2 LUC7L3 LYAR LYN MACROH2A1 MAD2L1 MAGED1 MAGOH MAP1LC3A MAP1LC3B MAP2K1 MAP2K7 MAP3K1 MAP3K14 MAP3K5 MAP3K7 MAPK1 MAPK13 MAPK14 MAPK3 MAPK6 MAPK8 MAPK9 MAPT MARK2 MAST1 MATR3 MAVS MBD2 MBD3 MBD3L1 MBD3L2 MCM2 MCM3 MCM4 MCM5 MCM6 MCM7 MCRS1 MDC1 MDFI MDM2 MDM4 MED1 MED10 MED11 MED12 MED13 MED13L MED14 MED15 MED16 MED17 MED18 MED19 MED20 MED21 MED22 MED23 MED24 MED25 MED26 MED27 MED28 MED29 MED30 MED4 MED6 MED7 MED8 MED9 MEN1 MEPCE MGMT MKI67 MKRN3 MLH1 MME MMS19 MNAT1 MOB1A MOB4 MORF4L1 MORF4L2 MOV10 MRE11 MRPL11 MRPL12 MRPL13 MRPL15 MRPL19 MRPL2 MRPL23 MRPL24 MRPL3 MRPL32 MRPL37 MRPL38 MRPL39 MRPL40 MRPL41 MRPL42 MRPL44 MRPL50 MRPL53 MRPL58 MRPL9 MRPS26 MRPS27 MRPS28 MRPS7 MRPS9 MSH2 MSH6 MSN MST1R MTA1 MTA2 MTA3 MTHFD1 MTOR MVD MYB MYBBP1A MYC MYD88 MYH10 MYH9 MYOD1 NAA38 NAE1 NAP1L1 NAP1L4 NARS1 NBN NBR1 NCBP1 NCK1 NCOA1 NCOA2 NCOA3 NCOA6 NCOR1 NCOR2 NCSTN NDC80 NDRG1 NDUFA7 NDUFS1 NEDD4 NEDD4L NEDD8 NELFB NENF NFE2L2 NFKB1 NFKB2 NFKBIA NFRKB NFYA NFYB NFYC NHERF1 NIF3L1 NIFK NMT1 NOLC1 NONO NOP2 NOP56 NOP58 NOS2 NOS3 NOTCH1 NPEPPS NPLOC4 NPM1 NR2C1 NR3C1 NR4A1 NRF1 NSD2 NSFL1C NSUN2 NUB1 NUCLEOLIN NUDT21 NUMA1 NUP107 NUP153 NUP214 NUP98 NXF1 OGFOD1 OGT ORC1 ORC2 ORC3 ORC4 ORC5 ORC6 OS9 OSBP OSGEP OTUB1 OXSR1 P3H1 P4HB PA2G4 PAAF1 PABPC1 PABPC4 PACRG PAF1 PAFAH1B1 PAK1 PAK2 PAN2 PARD3 PARK7 PARP1 PAXIP1 PBK PBRM1 PCBD1 PCBP1 PCBP2 PCGF2 PCGF3 PCGF5 PCK1 PCNA PDCD10 PDCD6IP PDGFRB PDIA3 PDIA4 PDS5A PDS5B PELP1 PEPD PEX14 PEX5 PFAS PFDN1 PFDN5 PGK1 PGR PHB1 PHB2 PHC1 PHC2 PHC3 PHF5A PHF8 PHGDH PHKG2 PIAS1 PIAS2 PIAS3 PIAS4 PIK3R1 PIK3R2 PIN1 PINK1 PKM PLCG1 PLEC PLIN3 PLK1 PLOD2 PLPBP PLRG1 PLSCR1 PML PNO1 POLA1 POLD1 POLR1C POLR2A POLR2B POLR2C POLR2D POLR2E POLR2F POLR2G POLR2H POLR2J POLR2K POLR2L POMP POT1 POU2F1 PPARG PPARGC1A PPIA PPIH PPM1G PPME1 PPP1CA PPP1CB PPP1CC PPP2CA PPP2CB PPP2R1A PPP2R1B PPP2R2A PPP2R2B PPP2R2D PPP4C PPP5C PPP6R1 PPP6R3 PPT2 PRDX1 PRDX2 PRKAA1 PRKAA2 PRKACA PRKACB PRKAR1A PRKCA PRKCD PRKCI PRKCZ PRKDC PRKN PRMT1 PRMT5 PRP4K PRPF19 PRPF3 PRPF31 PRPF4 PRPF40A PRPF6 PRPF8 PSEN1 PSEN2 PSMA1 PSMA2 PSMA3 PSMA4 PSMA5 PSMA6 PSMA7 PSMA8 PSMB1 PSMB10 PSMB2 PSMB3 PSMB4 PSMB5 PSMB6 PSMB7 PSMB8 PSMB9 PSMC1 PSMC2 PSMC3 PSMC4 PSMC5 PSMC6 PSMD1 PSMD10 PSMD11 PSMD12 PSMD13 PSMD14 PSMD2 PSMD3 PSMD4 PSMD5 PSMD6 PSMD7 PSMD8 PSME1 PSME2 PSME3 PTBP1 PTEN PTGES3 PTK2 PTK2B PTMA PTPN11 PTPN6 PTTG1 PUF60 PXN PYM1 QKI QPCT RAB5A RAC1 RACK1 RAD21 RAD23A RAD23B RAD50 RAD51 RAE1 RAF1 RALY RAN RANBP2 RANBP3 RANBP9 RANGAP1 RAP1GDS1 RARA RARS1 RASA1 RB1 RBBP4 RBBP5 RBBP7 RBCK1 RBL1 RBL2 RBM10 RBM14 RBM25 RBM3 RBM39 RBM4 RBM8A RBMS1 RBMX RBX1 RCOR1 RELA RELB RFC1 RFC2 RFC4 RHOA RICTOR RING1 RIOK2 RIPK1 RIPK2 RNF11 RNF2 RNF32 RNF4 RNF7 RNPS1 RO60 RPA1 RPA2 RPAP3 RPL10 RPL10A RPL10L RPL11 RPL12 RPL13 RPL14 RPL15 RPL17 RPL18 RPL18A RPL19 RPL21 RPL22 RPL23 RPL23A RPL24 RPL26 RPL26L1 RPL27 RPL27A RPL28 RPL29 RPL3 RPL30 RPL31 RPL32 RPL35 RPL36 RPL37A RPL38 RPL4 RPL5 RPL6 RPL7 RPL7A RPL8 RPL9 RPLP0 RPLP1 RPLP2 RPN1 RPRD1B RPS10 RPS11 RPS12 RPS13 RPS14 RPS15 RPS15A RPS16 RPS17 RPS18 RPS19 RPS2 RPS20 RPS21 RPS23 RPS24 RPS25 RPS26 RPS27 RPS27A RPS27L RPS28 RPS29 RPS3 RPS3A RPS4X RPS5 RPS6 RPS6KA1 RPS6KB1 RPS7 RPS8 RPS9 RPSA RPTOR RRP1B RRS1 RSL1D1 RUNX1 RUNX2 RUVBL1 RUVBL2 RXRA RYBP RYK S100A8 S100A9 SAE1 SAFB SAMHD1 SAP18 SAP30 SART1 SART3 SCO2 SDHA SEC23A SEC24A SEC24C SENP1 SERBP1 SERPINH1 SET SETDB1 SF1 SF3A1 SF3A2 SF3A3 SF3B1 SF3B2 SF3B3 SF3B4 SF3B5 SF3B6 SFN SFPQ SH3GL1 SH3GL2 SH3GLB1 SH3KBP1 SHC1 SHMT2 SIAH1 SIKE1 SIN3A SIN3B SIRT1 SIRT2 SIRT3 SIRT5 SIRT7 SKI SKIL SKP1 SKP2 SLC25A3 SLC25A5 SLC25A6 SLX4 SMAD1 SMAD2 SMAD3 SMAD4 SMAD5 SMAD6 SMAD7 SMAD9 SMARCA2 SMARCA4 SMARCA5 SMARCAD1 SMARCB1 SMARCC1 SMARCC2 SMARCD1 SMARCD2 SMARCE1 SMC1A SMC2 SMC3 SMC4 SMG1 SMN1 SMU1 SMURF1 SMURF2 SNAP23 SNCA SND1 SNRNP200 SNRNP40 SNRNP70 SNRPA SNRPA1 SNRPB SNRPB2 SNRPC SNRPD1 SNRPD2 SNRPD3 SNRPE SNRPF SNRPG SNU13 SNW1 SOCS1 SOCS3 SON SOS1 SOX2 SP1 SP3 SPTAN1 SPTBN1 SQSTM1 SRC SREBF1 SREBF2 SREK1 SRP14 SRPK1 SRPK2 SRPK3 SRPRB SRRM1 SRRM2 SRSF1 SRSF10 SRSF11 SRSF2 SRSF3 SRSF4 SRSF5 SRSF6 SRSF7 SRSF9 SRXN1 SSB SSBP1 SSRP1 STAG2 STAT1 STAT3 STAT6 STAU1 STIP1 STK24 STK25 STK26 STK3 STK4 STN1 STRIP1 STRIP2 STRN STRN3 STRN4 STUB1 STX7 SUGP1 SULT1A1 SUMO1 SUMO2 SUMO3 SUMO4 SUPT16H SUPT3H SUPT5H SUV39H1 SUZ12 SVIL SYK SYNCRIP SYVN1 TAB1 TAB2 TADA2A TADA3 TAF1 TAF10 TAF13 TAF15 TAF4 TAF5 TAF6 TAF7 TAF8 TAF9 TAF9B TAL1 TARDBP TARS1 TAT TATDN1 TBCB TBK1 TBL1XR1 TBP TCEA1 TCERG1 TCF3 TCP1 TDG TERF1 TERF2 TERF2IP TERT TFAP2A TFAP4 TFDP1 TFPT TGFBR1 TGFBR2 TGM2 THG1L THOC1 THOC2 THOC6 THOP1 THRA THRAP3 TINF2 TJP1 TK1 TLE1 TNF TNFAIP3 TNFRSF10B TNFRSF1A TOLLIP TOM1L1 TOP1 TOP2A TOP2B TOPBP1 TOR1AIP2 TP53 TP53BP1 TP53RK TP63 TP73 TPD52L2 TPR TPRKB TRA2A TRA2B TRADD TRAF1 TRAF2 TRAF3 TRAF3IP2 TRAF3IP3 TRAF5 TRAF6 TRAP1 TRAPPC12 TRAPPC8 TRIM24 TRIM27 TRIM28 TRIM33 TRIM63 TRIP13 TRIP4 TRRAP TSG101 TSR1 TTC1 TTI1 TTLL12 TUBA1A TUBA1B TUBA1C TUBA4A TUBA4B TUBB TUBB2A TUBB3 TUBB4B TUBB6 TUBG1 TUBGCP3 TUFM TXNL1 U2AF1 U2AF2 UBA1 UBA2 UBASH3B UBB UBC UBD UBE2B UBE2C UBE2D1 UBE2D2 UBE2D3 UBE2D4 UBE2E1 UBE2I UBE2K UBE2L3 UBE2M UBE2N UBE2V1 UBE3A UBE4B UBFD1 UBL4A UBQLN1 UBQLN2 UBQLN4 UBR5 UBTF UBXN1 UBXN7 UCHL3 UCHL5 UFD1 UFM1 UHRF1 UHRF2 UIMC1 UPF1 UPF2 USF1 USP11 USP14 USP15 USP2 USP21 USP22 USP28 USP34 USP39 USP4 USP5 USP7 USP9X UTP14A VAMP2 VAV1 VCAM1 VCL VCP VDAC2 VDAC3 VDR VHL VIM VPS26A VPS29 VPS35 VRK1 VTN WAS WBP4 WDR48 WDR5 WDR77 WDR82 WRN XAB2 XIAP XPO1 XPO7 XRCC1 XRCC5 XRCC6 XRN1 YAF2 YAP1 YBX1 YBX3 YWHAB YWHAE YWHAG YWHAH YWHAQ YWHAZ YY1 ZAP70 ZBTB16 ZBTB7A ZC3H13 ZEB2 ZFYVE19 ZNF326 ZNRD2 ZPR1 ZRANB2 ZWINT ZYX
